Paper: PMC11443744 (part 3 of 3)
Source: Rummagene, which extracts columns of genes from supplementary tables. Genes are given as human symbols even where the study used another organism, and not in the table's order.

Column: 13229_2024_625_MOESM2_ESM.xlsx-ST6-Unnamed_2
Genes (2454): NEGR1, FBXO3, FXYD6, NR1I2, ZNF778, C2orf66, CACNG7, FAM204A, GABRR1, CDH18, ITPK1, GPR17, GJA3, TMED8, AGBL3, KRTAP12-1, JUN, PDE1B, PI4K2A, FGD6, GLCE, ESR1, USP17L10, PCNX2, DHRS11, SGCZ, CPT1A, MTPN, RFPL3, LY6G5B, SHISA7, POU3F4, SPIC, SMYD1, LAMC2, CBX4, DHX35, TIMM23B, KLHL5, TMEM82, SFN, CIMIP2C, S100A7A, VAMP8, TMEM54, RAB3IP, USP15, ARB2A, UPK3BL2, NPY4R2, PRSS54, SULT1A1, MUC20, KCNS1, CHAT, TLX2, MYL3, CSF3R, GOLGA6L4, CDKL2, RTCB, GSTA1, USP17L27, NAPRT, ZFP69, CXCR6, TLL2, POGK, SLC46A2, GUF1, ZFYVE19, PRKN, SKA1, LY6H, UBQLN4, ALDH3B2, GRIN2C, RCN3, SLC67A2, IFI16, B3GALT1, POMGNT2, SPTBN5, SLC5A5, SLCO5A1, PATE2, AQP7, ZDHHC13, KCNIP3, CLN8, ALDH3B1, PVALEF, TMPRSS2, EPHA10, UTF1, ITSN2, SFT2D3, LTB, GORASP2, ECHDC3, C1D, AQP1, MS4A7, TRIM49C, KIF2C, TPD52L3, ITGA2, IL18R1, HSPB6, SLC5A11, PRPS1L1, GJB1, SOX15, PALM2AKAP2, THAP10, CDK5R2, PPP2R2C, TPRG1, FIBIN, FIGNL1, GPR173, CDC50B, GABRA1, AGAP1, NPR1, CDS1, BPIFB1, PODXL, ABI2, TUBA4B, ADO, EMP3, DAB2, SEC14L6, CR1L, FCSK, ZP4, NPR2, IMMP1L, ATP8A1, IAPP, ALK, TMEM248, PRKCQ, GPC5, TSGA10IP, NRCAM, COL28A1, NT5C1B, HNRNPR, LRIF1, SPATA31E1, SLK, RSAD2, SLC35D4, PNP, ITGA3, PCSK5, SPINT1, CEP44, G6PC2, DHRS4, FMO1, RNF152, IRF6, VSTM2A, MLH3, NPY2R, TIMD4, ELOVL1, MSTN, NEUROD1, AGPAT1, ICMT, MT1G, PRSS8, DKK1, GIPC2, PRAMEF7, PCDHGC3, HEYL, ARMS2, ITPRIP, LRRC4B, CAV1, ABCG4, JOSD2, ITPRID2, TEDC1, ZNF304, TOR1AIP2, CUBN, UPP1, AGTR2, SPINK4, TRIM54, SNTB1, LY6G5C, FAM110D, CDH1, COL1A1, GRM4, PCDH9, EMILIN3, HPN, DMRTB1, HPX, PIGS, OVOL2, UNC5B, KLHL6, SCNN1B, GRAMD4, CD19, GREB1L, SDF2L1, CHST1, CRIPTO, SLC30A3, ZNF474, AFF2, COMT, PLXNA2, VSIG10L, SLC35G2, GNMT, ATP1A2, RFT1, RD3, FRZB, TKTL1, SP9, SLC4A7, IL11RA, U2SURP, CERT1, TRIM7, LYN, XG, ZYG11A, FNBP1L, MYL9, L1TD1, KBTBD12, VSNL1, TENT5C, CA4, IQCF1, MTLN, EMID1, LMO1, MUC16, C5AR1, CNOT1, SLC10A5, EDDM3B, GSTCD, CXADR, RIPPLY3, TMPRSS7, IGSF23, HS3ST1, KLF9, C1QTNF12, ODAD4, NUBP2, GP1BB, NHLRC4, ALDH1A1, CRIP2, ZNF433, EDNRA, BCAN, TNFRSF4, CFAP299, CCDC17, RPL23, OPN1SW, ERMARD, NAA50, KCND2, UTS2B, TBX18, CEP350, CCDC42, KCNN4, DDX21, FGF16, LYVE1, OXCT2, NFASC, FAM114A2, ITGA11, MFAP4, SOCS1, LYST, S100B, RASA4B, TSGA10, LAPTM5, LPL, GSDME, UQCC3, PRELID1, IRGM, ANO1, HCAR2, LSM5, ZNF862, WDR27, ATOSA, DSP, PLA2G4C, CHRNA1, CLDN3, OTOA, ARFGEF2, BTN3A2, ZPLD1, SH2D1B, PTPN18, DLGAP1, CDH2, WFDC2, ASIC4, DIRAS2, BLOC1S5, ZC3HAV1, GLDC, ACOT2, DNAJC5B, PLGLB2, DAGLA, NAALADL1, MPND, VWA5B1, SCN5A, DDR2, GOLGA6L10, HEPACAM2, PDLIM4, CEP76, C2orf76, FLRT2, H3-5, WFIKKN2, PRODH, SLC35G5, WNT10B, MAGEA4, CBR1, GPR153, TRMT2B, TRIM35, SPATS1, MT1F, LEFTY2, PGBD4, FAM120A, TTC3, DSG2, ZC3H12B, MAP10, SLCO3A1, ENO4, ATP12A, TACC2, NHSL2, MED19, LST1, SRL, PLAAT4, TTC23L, C5orf15, OPA3, APCDD1, SLC6A7, MMP9, ENPP3, EXTL1, KLK10, ITPR2, HLA-C, VDR, AGO3, BIRC3, COL4A6, UTP4, TMEM212, CLDN7, PLP2, ZNF618, HEATR3, PVALB, CAMK2B, NNMT, ICAM1, SPANXA1, ZNF431, MUC13, RYBP, PRR7, OR4F29, CLPB, ATG4D, ZBTB43, ART3, SLITRK2, HTR3A, C12orf76, PDGFRA, SNX32, LRRC74A, RPAP2, TMC3, LDAF1, SOX5, NEMP2, OAT, SLC18A3, PAH, KHDRBS2, PAK4, NREP, APLP1, SSTR3, SYNJ2, DIPK1C, SHC2, PTN, PLCL1, KYAT3, FAS, LYRM9, BGN, FOLR1, KLK15, NUTF2, C19orf18, STK38, TM4SF20, NR2F2, APPBP2, SLC30A4, DAZL, PIP4K2C, TIMP4, CCDC24, FSCB, ST6GALNAC5, BCL2L14, CYP2A13, TM2D3, EYA4, MMP26, KLHL13, BBS9, FAM228B, CAB39, SYN2, KRT8, KATNAL2, RAB31, BCORL1, GLS2, CHST9, ELP4, CLPSL1, IL9R, PLPP7, A2ML1, FAM13C, NDUFB11, FAM167A, PAQR7, ACKR5, RSPO2, MYF6, SSH2, ASB2, VPS13C, FNDC1, ATP6V1G2, PCDH10, PDYN, NUGGC, SLX4IP, CHRND, SULF1, ABCF2, SLC22A3, SVOPL, CNOT6, RDH5, HEY1, TRIM64, ZAP70, ITGA8, GABRG1, SORL1, KRT19, CXXC1, NODAL, TNNT1, ANGPT2, KRT7, TBX4, FAM20B, CTSV, CPEB2, COL11A1, MARCHF10, KICS2, SLC38A7, NANOS1, DCTN3, CACNA1E, CST3, CEBPA, TTYH3, ENPEP, MAN1A1, DDC, BOLA3, PCDH1, CRYL1, GIPR, NR5A2, TNFAIP3, TAF8, PARP9, PTH2R, BCAP31, FBN1, FOXE3, INSM1, PRRX1, FOXH1, VGLL3, DNAJC6, CHRNG, TYW5, CCN3, FAM237A, CSRNP3, MIGA2, MAF, FOXA3, SIN3B, PXK, SEBOX, FBXO30, PRELP, ZFYVE26, TBC1D31, NSUN3, GPR148, F2RL1, FANCD2OS, ADCY6, MAP1LC3C, SS18L1, CNTN3, INPP4B, NXPE1, PCDHB6, BBIP1, LYPD5, KIAA0930, TPPP, ATP6V1G1, RGS4, GJA9, POU5F1, KCNJ16, MAST2, KCNG1, OR4C13, ZNF507, KCNA5, MAGEA2B, ATXN7L3, IL11, CD2AP, ENTPD2, CDX1, ABAT, POLD4, CCDC7, SLC36A1, C4B, IL20RB, LAMA4, KLC3, EPC1, MRPL24, GALR1, EEFSEC, CNR1, RIN1, JARID2, LOC102724159, TMEM150A, TFDP3, BTN2A2, DSCAML1, FHOD1, TOPAZ1, IDO2, MICOS10, ITIH3, PCDHB5, CATIP, OR4F21, C6orf141, DMKN, DHRS7C, COL1A2, PDGFD, MCOLN3, UNC79, NOVA2, WDR43, SOX9, SPRYD4, CCN1, SNX33, CCDC9B, RTN4RL1, HDAC4, CCDC38, DYRK1B, INSL5, SNCB, NELL1, BPIFA1, TNFRSF9, DNAAF3, TGFB2, PROM1, CAVIN2, MEGF9, TAS2R60, POTEB3, NOX4, NOS1, ADIPOR2, CLDN10, STMP1, AGBL4, DPP4, SNCA, ZNF747, GLP1R, BMAL2, GIPC1, SIDT1, KCNAB1, MEOX1, ALG1, UCN, RALGDS, MT1E, TNF, PRRG4, CMTM3, RARB, TRDN, ANTXR2, CYTL1, CDK20, ATP6V1D, TRPA1, HCN4, SBK3, BSDC1, DUSP8, HLA-DRB1, ABTB2, SOX2, OR52K1, KLHL29, LRRC8A, VKORC1L1, PARP11, SLC35G3, MADCAM1, MYPOP, MBD6, PCDHGB5, PTX3, ETFBKMT, ACE, GARIN1A, TG, NUP54, MPC1L, DACH1, WRNIP1, HLA-G, ZNF597, PMP2, IL6ST, MTREX, SLC36A2, IL15RA, UBXN2B, GUCY2C, MATK, ZNF384, SNAP25, TJP2, SPACA6, RHOXF2B, MDH1B, NUTM2E, OVOL1, SIX1, TEAD4, ALOX12, NDUFA12, PLS1, LGALS1, FYCO1, SH2D3A, DMC1, GRIA3, ZNF765, PREX2, ABCC2, CDH6, GRID2, FOXN1, FOXL3, LIPT1, UBA7, TFB2M, KAT2B, CYP2D6, LIN7B, BMI1, ZPBP2, CSDC2, SAMD10, CDCA7, ASAP1, MYBPC2, PLCB4, SYP, PDGFA, ZNF501, APOA1, PRRC1, NXPH3, TSPAN9, DNTTIP2, CDKN2D, RGS3, PHC2, FZD5, RAX, RARRES1, ZNF587, PRKD1, CT83, H2AZ2, SLC5A8, KDM1A, TAL2, HRH1, RUFY4, SOX14, HEATR9, PPFIA4, ASPDH, DDX24, GDF5, DDN, NUDT9, ATP2B3, GCNT2, PRSS41, GLRB, BCHE, KLHL2, LUM, MEIS2, OR13H1, COL4A3, F12, RRN3, PHLDA2, NFATC4, ZFP1, ARMC3, PYDC1, BATF, PLA2G4A, APBA2, DNAJB8, HDC, C21orf140, MAPK10, ESRP2, HACE1, VOPP1, ARHGEF5, CRLS1, RPL36A-HNRNPH2, ERI2, OR10J5, LY75, TGM2, RASGRP2, ABCA8, PLEKHO1, NCBP2, HECW2, SLC8A1, TMEM40, LUZP4, RXRG, FOXJ3, CCDC69, ZNF705A, POU2F3, GALNT3, KCNT1, HECTD4, KRTAP7-1, LILRA1, ETDC, KIAA2013, PLEKHB2, ACSS2, BMPER, HSPBP1, PAX3, KRTAP22-2, ARHGAP6, AMOTL2, CTSS, PLA1A, VWA3B, SLC16A4, PRRT4, MT1X, SPAG11B, DRP2, AMN1, PRKRIP1, GPR61, DMPK, AASS, BZW2, GMEB1, DND1, GJA4, CALB2, ZNF429, HDGFL2, ADAMTS13, CYP2B6, KIAA1210, ABHD1, AKTIP, LVRN, PLXND1, GPRC5C, OCA2, GFRA1, TMEM270, ALOX5, ZNF764, DPEP2NB, DNAH8, ZNF554, CHRFAM7A, GABRR3, MSGN1, ZFP64, CPZ, GNG3, SALL1, ZNF491, TNFRSF6B, AKAP1, GIMAP1-GIMAP5, NTRK1, PTP4A3, SNX14, NMBR, GATAD1, EXOSC4, RNF217, TSLIG3A, DSC3, ARL15, AGMO, KIF1C, DKKL1, TLCD2, USP6, FDCSP, CELA2A, PTAFR, CLEC9A, GRIA4, CSTF2T, CCDC138, TFAP2B, THBS2, POFUT1, CNBD2, SLC7A4, CPSF2, CHAMP1, IFNK, TEPSIN, SYT4, TWIST1, PITPNM2, ZBTB16, SP6, TNPO3, KLF5, FOXL2, OTUD4, RAMP2, TNFSF11, NOL8, MTA3, NUP42, IFIT1, CDRT15L2, GUCY2D, CLDN18, FTMT, TNK2, SIT1, ESRRB, ELAVL4, PLD5, ADD2, TFAP2A, BHLHA15, C1orf216, FUT2, MPPED2, SMOC2, CCDC196, ZNF716, HTR1F, DIRAS3, C1orf159, WDR20, GPR176, KLHL42, COG1, ACSM2A, PDCD7, CORO1A, MRPL55, LHPP, ACP5, CABP4, RNPEPL1, MAGEB2, ZFTRAF1, SCN4B, CDA, NIPAL2, AR, GOLGA6D, DUS4L, LSAMP, CDH5, PCSK1, UBE2D4, CCP110, ANKRD34C, C22orf31, DYSF, TERT, TRPC5, BEST3, YARS2, DCT, ALPG, C1orf226, VPS18, MITF, SNX25, RUFY2, CEPT1, MRTFB, GOLGA6L6, SLC23A3, SLCO2A1, SCML1, PNMT, USP35, NAIP, ULK2, IYD, RBM44, SARS2, NUTM2D, HRC, TNS1, PITPNC1, OR2A7, STIMATE-MUSTN1, KCTD4, L1CAM, SLC6A1, THEMIS2, TCAF2, MAMLD1, BCDIN3D, CAPG, SAP30BP, DEDD2, ZCCHC9, BLTP3B, MKRN1, LGALS9C, THY1, TSACC, RTN1, AK4, COL9A2, MLC1, C12orf75, DLX2, GDPD3, ITGAM, PCNP, ACTA2, MAP6, RHBG, NANOG, MAP1A, CAMK2A, SUPT16H, MBP, CDH11, HYKK, EPHA8, CNTNAP1, PMVK, SNRPN, NME5, SLC22A10, S1PR3, SLC6A6, MSRB2, TBC1D3E, PAPSS2, SERPINA5, TPD52, TLN2, MLYCD, PSKH2, DKK4, SH3KBP1, DGKK, SFRP5, XPNPEP2, KHDRBS1, PCDHA13, PNPLA5, KLF17, BRD10, SLC25A46, GABRA5, CXCL16, NEU4, MOK, NCAM2, VIT, CCDC89, WNT1, ADCY2, HSDL1, ZNF813, PRAMEF12, PRRG3, TBC1D3F, PANK3, GBP6, HGF, DDIT3, MYOF, FXYD4, TBC1D21, ZNF682, NTNG2, GGN, CLCA4, IRF2BP1, SLC25A19, NCAM1, PLA2G12A, KCNS3, INO80C, MBD3L1, PPL, POU3F3, PHYKPL, MARCHF7, SCN3B, SYT16, UMAD1, CTXN2, PTGR2, MED9, HNRNPA3, THRB, GUCA1C, MET, NMI, ILKAP, CYP19A1, SIRAL1, KHDRBS3, ATXN7L2, GCGR, PGLS, SLC2A3, TP53I11, NLRP14, PRG4, COQ2, CD86, IPMK, PTGS2, EYA2, CD53, GALNT18, TTPA, FOCAD, HOOK3, TBC1D10B, SEMA5B, PRDM9, TESPA1, NTS, TRABD2B, DENND2C, BLVRA, NSMCE3, TLK2, WDR55, DOLK, HYCC2, BTBD2, KRTCAP2, WARS2, PROSER3, GLMN, OR1L4, ABCA9, CTNNA2, TIMP3, MFNG, IL6R, CLDN9, GALNT15, KCNN2, POLR2J3, CX3CL1, SLC9B2, METTL25, TCEA3, UNC5C, AKAIN1, TECTA, ACE2, IGDCC3, GDAP1, SYCE3, SLC7A5, EOGT, MAP2, CASD1, DOK5, NCS1, KCNQ1, LHFPL1, PCDH7, MARVELD1, BDH1, CC2D2B, SLC32A1, C8orf82, ATP2B2, SMIM17, RAB43, NEUROD6, CRYGD, COL3A1, SAMD14, RIPPLY1, PAPLN, MCEMP1, SPATA17, PDLIM5, VASH2, TOMM40, TBC1D2B, LAD1, HTR7, SRRM3, CCDC125, UBE2W, XPO6, ZNF442, THBS3, CYYR1, ADAMTS17, POU2AF2, CCL27, USP17L15, OR2A5, PRDM13, POU5F1B, ICA1, PMEPA1, CDC50A, STK33, NT5E, TRIM5, HMX2, HRCT1, WBP1L, SLC24A4, MEF2C, LARP1, ARL6IP4, KIRREL1, LGALS4, PTPN6, ISOC2, SLC16A9, LCK, PON2, TRIM66, MORN4, CFAP43, SLC41A2, ST6GALNAC3, POMT2, UTP14C, TTLL12, IDO1, PLD3, SGO1, NPTN, LPCAT3, ZNF705G, LRRN4, CHGB, GARNL3, VIPR1, HLA-F, SIGMAR1, COLQ, SGK1, PHGR1, ANKRD66, SAV1, KCTD9, OTOP3, TMEM81, FAM163A, NDFIP1, HTR2C, ATP9B, GRPR, SEMG1, ZNF530, HNF4G, NEURL4, AFF3, FKBP8, ANKRD53, EVX2, RHBDF1, KRTAP5-8, DHDH, BBC3, TMEM204, MGARP, PCDHB10, PWP1, TUBA4A, XKR9, KCNC1, GOLGA8M, MAS1, MAD2L1BP, NIPA1, PCDH20, ST3GAL3, METTL27, CDYL2, ZIC3, ANKRD18B, LCOR, AQP4, FMOD, PIPOX, GTF2IRD1, CALB1, CFAP68, BMP6, MSX2, IL10RA, ADAMTS5, TOMM5, TMED4, P2RX6, WDR25, GDF10, USPL1, PDGFRL, HS1BP3, AMPH, STYXL1, GAS1, BRICD5, ODF4, SLC25A34, GRIA2, RNF14, OR5V1, TRPV5, LOXL1, BBS7, FRG2C, SPHK1, GJD4, CXXC4, BRF2, HIC1, FUT1, RNASEL, CFAP65, IRX2, EFCAB13, DOCK5, COL4A4, CBY1, AQP6, JPH3, SLC36A4, CD36, CYB5A, ASB3, TNIP1, ZNF541, MYO5B, DACT2, RETREG3, BNIP5, ASPNAT, MTMR8, EPS8, ZEB1, RELB, MAP3K9, KLK1, CDYL, YJU2B, TSTD1, RDH8, MPEG1, SLC1A4, FABP7, GRHL2, EEPD1, CSPG5, EPHX1, LCN8, PCDHGA8, UNKL, ABCB10, COL14A1, PAQR3, CLHC1, RNF187, PELI2, OSBPL11, ST14, CD44, USP17L2, CYB5D1, SYTL2, SCG2, ARHGDIB, ZNF556, RUVBL2, MUC3A, EPAS1, F11, SELPLG, ZNF558, ISYNA1, CCDC102B, MLLT3, KCNJ8, MASTL, NAALAD2, RASSF8, PAPPA, CYP2U1, COX4I2, SLC1A5, POFUT4, ENPP2, ZBED11, HTRA3, GRIK2, ELMOD1, TMEM229A, PLCG2, IGFBP7, ANGPTL1, CHN2, RIMS1, EMC10, NCAPG, PNMA8C, GRB7, BSND, AURKAIP1, ZFR, GLYATL1, XPO5, PMAIP1, TMPRSS11F, ANXA8, TGFBR3, TM9SF1, RNF13, CATSPERQ, EYA1, SLC8A3, COA5, LOC102724652, EPB41L3, UGT8, WASHC2A, CORT, FADS2, ARHGAP27, CATSPERE, SRPRB, LXN, SCNN1A, HAP1, A1CF, ENPP1, ELAC1, TBC1D12, RBMXL2, TEX13A, STARD13, FOXO6, TNRC18, CCDC78, PLBD2, FRA10AC1, ARX, ZSWIM2, RGCC, PPP1R3C, RELN, ISL1, GSTM3, IFI27L2, ZIC5, MORC1, EPHA3, GJD2, FRMD6, ZFP41, PANX3, GAS2, RBM7, TSPY2, NOX5, ABCD2, BAZ2B, SLITRK5, TMEM26, LHX1, LEFTY1, ALKBH7, ZMAT3, SEMA3A, CD79B, FAM135A, MVB12B, BRINP1, EPHB1, DNAH14, TMEM102, LYRM4, RASSF5, P2RY2, POU4F2, GOLGA7B, STMN3, GRK5, TAF6L, RAB3B, HCN1, ISX, RAB19, ASCL3, DRC9, ALDH1A3, PYROXD2, PHC1, ARL6IP6, FLRT1, LTN1, AGT, TMEM91, PTGFR, OAS3, CIMIP1, CLEC14A, PIGP, GEMIN5, FGF4, NOL11, WIPF1, LRRC70, LRRC20, VKORC1, FGFR4, PLAT, CATSPER3, GLUD2, PCNX1, NHLH1, CDH3, ZNF562, TRPM1, TACR3, PECR, DPP6, PUSL1, EBF1, STAP2, LRRC73, PPP2R2B, SMIM24, CEP126, C2CD4B, ADAM11, CASKIN1, SQOR, C12orf71, DBF4, TUBA3D, RPTOR, GALR2, GCNT3, TMEM234, SPACA1, NEK9, GREM2, IGSF5, C2orf68, DNAH12, SCML2, B3GALT2, ZBBX, ENTHD1, FAM227B, NGEF, PHETA1, SNCG, ZDHHC1, TNNI3, TBX2, DUSP10, RAB40A, EXOG, GARIN2, ERGIC2, H2AP, CAPN10, LPCAT1, TARS2, RD3L, ANXA1, RAD50, ZNF521, SPEF2, EN1, EFEMP1, FBXW9, CXCL1, TNRC6C, ARHGAP11A-SCG5, TTLL13, INVS, ACP3, PIGN, GPR55, LETM2, KCNH4, SYNPO2, MDGA2, EFR3A, CCSAP, SASS6, BPIFB6, ANKRD28, PCDHB9, GPBP1, NLRP13, DEFB118, SNAI2, GUCY1A1, CLGN, EXOC5, KRTAP12-2, CREG2, ESYT2, TGFB3, ACSS1, EID1, SLIT3, ACR, CDK12, UBL5, PPFIA2, MAP7, SYTL5, TPO, NPHP4, C10orf90, TMEM201, FAM86B1, MORN3, DIO3, SLC35E1, S100A5, FOXD4, RWDD2A, RNF223, ZNF391, TRIM71, GUCY1A2, C1orf94, PLEKHG4B, TH, COL2A1, PALB2, SCN2B, SLC25A52, CDH10, LMTK1, F10, XPOT, CLEC7A, RMDN2, CD9, FCHO1, URAD, GSDMC, NIPBL, NXF1, HPS4, OOSP3, RNF25, SLC16A6, IFT57, RRAS, PRICKLE2, HPCA, CLTRN, GPSM1, HSPA2, IL26, DCXR, RPS6KA5, CSPG4, NUP155, KLHDC9, RNASEH2C, AVPR1A, AKR1C2, INTS6L, ESCO1, PDGFB, FGF12, MIA, ANKRD35, TF, PPEF1, MSANTD3-TMEFF1, CCDC116, H3Y2, TDRD6, SMAD9, DNAH6, CCDC192, KRABD3, TNC, TSPY3, C1orf74, EDN3, PRRG2, DCHS1, ZNF518A, LRTM3, FBXL6, YBX2, BTG2, LSM1, SFT2D1, ALPL, KLHL34, B3GAT2, ERO1B, WDR76, ANKRD23, BTLA, COL6A3, CR1, NKX6-3, AGTRAP, LRP2, NXPH4, POU4F3, CLCA2, GAD2, FOXD1, PPARGC1B, OLFM4, RAB12, PFN3, HAND1, RPS27L, LMF1, CPA1, CRYZL1, RAB3GAP2, C5orf63, PEX39, PLAC1, LIPT2, PKP2, TIMMDC1, RETN, SOBP, PLA2G2A, DUSP1, CD6, ALG11, CKMT1B, STXBP2, GGT5, DUSP5, MAPRE2, CDPF1, ZFHX4, ACAP2, BABAM2, NUP43, MCTS1, LRIG3, CLIC6, CAPN14, PDGFC, GCH1, DUSP29, ISLR, FARS2, IQANK1, FAM124B, ATP13A5, GRIN2A, CLOCK, FAM170A, PIK3AP1, IFT70A, SFT2D2, NT5DC3, CACNA1C, FOSB, WDR53, POSTN, TUBA1A, ITIH4, WDR77, GRHL3, CPNE4, C5orf34, TGM7, SRPX2, CCDC54, ZNF696, RASGRF1, P2RY1, MYOZ1, FLVCR2, BCL2L11, SSTR1, ZNF410, SMARCD3, IL15, GABRE, SCN9A, ZC3H10, PCSK2, LYG2, PNISR, UMODL1, C1orf35, SIX6, MYMK, TERF1, HECTD3, MCCC2, CST6, IL21R, SLFNL1, ECT2L, FRRS1, CKAP2, DNMT3B, ADCYAP1, CSMD1, DPP7, VASN, RAB9B, SYK, TRIM73, RIPK4, ATRIP, TRPC7, SNTG2, GSC2, LOX, FSTL1, MBNL2, TMEM268, GMPR, SLA, SPTBN4, CACNB3, VIM, CKMT2, RBMY1B, MYH2, MIGA1, UHMK1, IGFBP5, TAS2R14, C22orf39, NFIX, GTSF1, CCPG1, ASIC1, CILP, RAB3GAP1, ZDHHC20, RRAGB, USP29, KMT5A, LSM10, PAX7, SCAMP4, TMEM80, CD4, CELSR1, RHCE, KDM7A, EXOC3L1, RBFOX2, ARV1, TAP1, NRGN, LIPC, F11R, LIN54, ABCA7, F2RL2, MYADM, RTP1, POU4F1, ZNF676, FBXL8, CDKN2B, POLR3C, STAU2, SRCAP, ECHDC1, ECM1, ZNF865, BTBD16, FOXD2, DLX1, CCDC127, TRPC6, HIVEP3, KRT18, HENMT1, IMPG2, FGF8, TM4SF1, CCDC39, TTI1, SPMIP3, RASGRF2, CLPTM1L, CDC37, BMP2, ID4, PRKCE, KRABD2, VPS39, FBP1, FOSL1, B4GALNT1, DOK1, CYP2F1, LOC112267968, SPATC1, TBX15, IL25, ZNF584, GPR35, PKLR, ZNF780A, CFAP210, GINM1, H3C15, STX3, ETV4, ASXL1, PTPRE, CDC26, CDK5RAP3, RHOB, GBA3, GBE1, EID2, CLASP1, NDUFC2-KCTD14, PLXNB3, MYOM1, FRMD3, ADAM12, CLDND1, CEP295NL, FAP, MATN2, ZFHX2, PAN3, SYNDIG1, TACR1, CDK19, CHIT1, TXN2, ZNF346, ELAVL3, ADM2, DCN, TELO2, PAPOLA, FAM89B, IRF4, EXOC1L, HGFAC, GLI1, GGPS1, TEX15, WDFY3, CNGA1, ASIC2, ANKK1, ENTPD3, PHOSPHO1, CYP1A1, CST8, VCAM1, DNM3, ANKRD62, LCN10, SNX15, PTPRO, CCDC154, SLC15A1, LGI3, TMEM183A, OR1F1, FLT1, SLC16A8, SLX1B, ABCB4, RPP25L, CA7, EPHA5, DLL4, CPTP, AZGP1, LYPLAL1, CITED2, GABRB3, NACC1, OR51F1, TNFRSF8, COL17A1, EGR1, ATXN3L, CNTN2, SACK1G, KRT86, MT1H, FADS6, MAP1S, EPHA1, BBLN, OLA1, SMIM29, RTL9, ANXA9, ITGB5, TFPI, ST8SIA1, SLC22A9, GATD1, PROC, KRT79, FXYD5, CACNG8, ANXA3, ARPIN-AP3S2, UBXN2A, SCRN2, KISS1R, SERPINA11, RASL10B, SMTNL1, OR52E6, SPPL3, IGF2, GRK7, RUNX2, TACSTD2, TLE2, CYP26B1, SCAI, B4GAT1, TCL1B, TNFRSF19, RASEF, SCNN1G, NPY1R, INSRR, ACCS, CLDN4, CDC40, KLKB1, DNALI1, RNF225, TBPL1, BRINP3, ABHD11, ANGPTL3, EXOSC7, ACVRL1, BRWD3, CHRNB3, CAPN3, EML2, RASAL1, TPRX1, CCDC13, SSPN, FXYD2, STON1-GTF2A1L, EPCAM, PCDHAC1, B3GALNT1, BRMS1, NPY5R, ZNF449, ATP8B1, MUC4, PDGFRB, KLHDC4, AMH, C5, UBE2U, DCX, CHIC2, GRXCR1, NME8, HOMEZ, PURA, GPR83, LLGL2, MAGEL2, BDKRB2, ADGRA1, MYO7A, SPSB4, MAS1L, CNTN6, ICAM4, ANKRD44, VAMP5, TCF21, FZD1, RAB39A, KLHDC7B, VEGFD, MOG, MIF4GD, ITPRIPL2, NTRK2, PPP4R3C, CBS, THUMPD2, DLL1, NRIP1, IFIT3, SENP7, ZNF536, KLHL20, SOSTDC1, ANKRD20A1, TIGD3, SLF1, PKD2L1, CORO1B, KCNJ10, HSBP1L1, KCNJ13, HDGFL1, CLEC4M, RLBP1, NUF2, ZNF671, CRYBG3, PSMB8, DUSP22, STC2, FAM177B, ZCRB1, INPP5D, NOP10, CEP250, TET3, RFTN1, KDR, PTPRB, ANKDD1A, MSC, SLC25A27, HELB, OR4C3, GRIFIN, BSCL2, ACKR1, BCLAF3, FAM199X, UGT1A9, CRYBA4, ZNF92, PITX2, OTULIN, CRYBG1, SLC26A8, EFCAB7, JSRP1, LY6G6C, DUSP4, DCDC2C, NLGN2, SPIB, PIGV, OR6V1, POU3F1, SLC22A2, SOAT1, NDNF, DENND2B, CLDN6, TMEM174, EHD3, KATNBL1, IL1R1, TAAR9, POMC, NADK, CNBD1, PARP6, MYO16, HRH2, CFAP77, UBA2, EFCAB12, CMTM4, FIP1L1, PIK3CD, TMEM143, ESRP1, SAMD1, EDARADD, SLFN5, UGP2, PLVAP, SERPINE3, CHI3L1, CXCR4, DUOX1, IZUMO3, CENPK, ARMC6, TGFBI, FAM111B, BMP5, ZSCAN5A, RILP, TFPI2, ACBD4, NR2F1, SFRP2, GBX2, MRAP, SERPINA12, CYP21A2, SLC7A2, RHBDL3, STOX2, GABRP, HLA-DOA, ZBTB4, CRABP2, SPP1, APOL2, ITGA4, FGL2, THAP8, PRAMEF11, ASCC2, FNDC8, ADAMTS16, GJB4, NISCH, LITAF, IKZF1, IFITM1, CPE, FOXS1, NOC2L, PTPRH, LRCH3, ZNF165, NR5A1, NUTM2G, KRTAP2-2, SF3B2, CTU2, SCN3A, TTC28, NT5C1A, TRIM46, KCNV2, PCDHB4, LRRTM1, CXorf66, HTR6, PPP1R35, CDH7, PDE12, NPTX2, TXNRD3, PCBP4, SHFL, CBR3, HUS1B, CLASP2, HHEX, ATPAF2, TICAM1, ATAD3B, ARRB1, CYB561D1, CCNG2, IGSF11, ZSCAN23, SKIC3, BCL9L, GPER1, ALB, SLC25A13, APBA1, COL9A1, C5AR2, PDLIM1, CRTC1, ATP5MG, NMNAT2, GRIN1, RRAGA, ARFRP1, GRID1, CCL2, TBX3, CCN2, OR52E2, TLCD3A, GABRR2, ADGRA3, SLC18A2, TNNI1, KRTAP9-7, TDRD5, PTGES2, KCNK1, LIM2, NDOR1, LIN9, PAX2, TRPC4, SERPINB12, CASP4, NIN, RBP5, CHCHD10, FAM186B, AKR1C1, SPATA31A6, INPP1, AKR1C8, ULBP2, IFI6, GRIN2D, IL3RA, TRAT1, DYNLT2B, TENT2, CYP2E1, HMGN5, ADAMTSL2, CLEC18B, CAPSL, GALNT5, DLGAP2, SLC6A2, CCN4, NRG4, LRRIQ4, ANTKMT, SENP1, OSR1, SACK1A, MOGAT3, MFSD11, PLEKHN1, PTHLH, FGF2, TEKT5, ARNT2, PRAP1, MROH9, FBXO46, ZNF440, MICB, MAMDC2, POLR1B, MSX1, ANKRD11, HAS3, CDKN2C, GSPT2, NAT16, ST8SIA2, HAS1, DOCK2, RYR2, GALNT16, ABITRAM, LRRC8C, ARTN, SLC16A14, SLC35A4, RAB42, NPIPA8, KHDC3L, PDIA2, KNCN, TBX5, CENPL, SLIT1, PTGER2, ERGIC1, CRYBB1, ZNF646, PRDM15, TNFSF15, FATE1, SMAD7, OOSP4B, OR4M1, NRP1, TMED6, HPGD, SELENOM, TNK1, KCNK3, PLPP2, ZNF547, NEUROG1, DRD2, MYC, DPYD, TEC, PMP22, BNC1, UCP3, P2RY4, TXNRD2, LMNTD2, DHRS3, EMC4, C19orf44, PTH1R, SLCO6A1, MMP25, ERAL1, PCDHB11, CNGA3, WNT2B, RNF144B, PDE6G, MAL, SIX5, SAMD15, LRATD2, SOCS2, CEP128

Column: 13229_2024_625_MOESM2_ESM.xlsx-ST13-Unnamed_1
Genes (602): SH2D3C, SCRT2, DNASE2, GRID1, TPBG, TLX3, AK7, DNAI2, ARRB1, CLEC18A, SERINC5, ST8SIA1, STARD13, GLYATL1, EGF, PRKCE, TNFRSF11B, CLEC18B, SLC8A3, ABCC6, FNDC5, DNAJC12, TLCD4, OSBPL10, EGFLAM, LIX1, CACNG8, SH3KBP1, OR4F17, WNT3A, FHAD1, NME8, NGEF, REEP1, APOE, S100A6, PROCR, CFAP54, PLXNA4, TJP3, LRRN1, IL4I1, IFNLR1, CA11, PPP1R3B, AKAP6, ISL2, LEMD1, MYO5B, ONECUT3, HGF, NKAIN1, CELF3, CLCN1, CELSR1, SEMA3A, CXCL12, PPP1R1C, CTXND1, KLHL35, GOLGA7B, GABRD, CACNG6, GJC3, RTN1, INSC, CIMAP1B, FGF7, RLBP1, DRD4, MPZ, SCRG1, C3orf70, CLU, WNT9A, NKAIN3, CNTN4, COL13A1, BAIAP3, ITGA4, CHRNA3, NEGR1, ACTL6B, MET, CLDN4, ZFR2, ZBTB46, LRRTM2, TMEM178A, BCAM, SH3BP1, OPRD1, LOC400499, EPS8L2, TRPV3, SNCG, ROPN1B, KLRC4, F10, ZIC1, DACT2, ANKFN1, ENTREP2, GRM2, APOD, NTF3, POU6F2, LPL, ZNF860, AFAP1L1, CFAP52, LGI4, PDE1B, MDGA2, ARSI, CNTNAP2, ENOX1, ABCG2, LHX8, LINGO3, GPR160, ENKUR, ART5, AP3B2, HRK, BMP8B, PHACTR3, SSC4D, DAGLA, PAG1, KLRK1, PLEKHG4B, C6orf118, ABCA8, COL25A1, ATP1A2, LRRK2, NFKBIE, DLX2, SPR, PATJ, NELL2, NWD2, SPATA31E1, MYOCD, TNFRSF12A, MYH15, RXRG, PTH2R, SEMA3G, LCP1, SPON1, ABCD2, NBL1, SNX22, MXRA8, GNG3, CCDC74B, ABLIM3, TMOD1, PLXNB3, GPC4, PIRT, RNF152, NOS1AP, GLI3, PANX2, MMP17, RIN3, EFEMP1, CYP26B1, CRB2, HNMT, CFAP161, ZNF185, SLC17A6, TMOD2, MID1, POSTN, CLEC14A, BMP7, HEY2, ABCA1, NEFL, DACH1, MDGA1, SHISA2, MRGPRF, TCEAL2, CDH19, EFNB2, DNAJC1, PALLD, SHANK1, PHLDA1, EMID1, ITGA9, FRMD7, GFRA2, CNTNAP3, EPHA5, WHRN, KCNMB2, ARL4C, C11orf96, CNTNAP3B, CHRM3, PRSS35, KNDC1, KIAA1755, ATP10B, EBF3, ACSS1, RSPH9, TRABD2B, LIMCH1, TMEM119, AZGP1, UTY, PLXNC1, LMOD3, CLMB, TUBB4A, DOCK10, TNS1, MED12L, EBF1, CNTNAP3C, SAMD4A, LIM2, RAB3B, SLITRK4, NPTX1, PRKCD, NECTIN1, PLCL1, SMIM35, IL10RA, EPHA7, TOM1L1, SCN3B, BID, LTBP1, NRXN3, NOS1, ID2, FHDC1, P3H2, TRHDE, CHRNB3, LAMA4, MSC, FOLR1, MEIS2, CLDN3, JOSD2, DRD2, RBM24, ZIC5, STXBP2, TBX2, GDF7, ZNRF3, SLITRK6, BACE2, MRPL3, SSH3, PRRT4, ARHGEF26, MYCN, RAB6C, TMEM131L, EML6, TULP1, NRXN1, KCNE5, SLC9A9, TIMP3, TMEM273, ZNF215, FOXD2, EPHA4, PLAGL1, SLCO1C1, MOXD1, TNNT1, SLC7A8, CNTN6, ID1, ANO9, RBM20, MAN1A1, CLDN19, HEPH, CACNA1D, PDK4, VSTM2L, KCTD11, GRIK5, EPPK1, FLVCR2, TNFAIP6, RASGEF1B, POU3F1, KCTD12, PLCXD3, IGFBPL1, GRXCR1, CCDC188, DISP2, ADGRA2, KRT8, WDR72, STMN4, CHRM4, FAIM2, MEGF10, LMO4, PAPPA2, FGD5, EBF2, KSR2, CYP46A1, ABCA10, TBX3, FAM110C, CNN1, CLEC18C, UNC13C, NPL, MEOX2, SOX10, C10orf90, NOG, TRPC4, GRIK2, PCGF5, SVIP, PLCH1, L1CAM, MAPK15, STON2, LRRTM4, EDAR, TSGA10IP, SYTL1, P2RX3, SGSM1, CD52, WNT11, FOXJ1, DMKN, IGF2, WNK2, DLX1, ZFHX2, TMEM229A, INKA1, GIPR, MSX1, NPY1R, RAB3IP, SH3BP4, GNGT1, MAP3K8, EPHB1, MYD88, MARVELD2, NCCRP1, TMEM229B, CYP1A1, KCNK9, SDC4, BCHE, TRIM17, ZNF99, GSDME, C1orf115, RAB11FIP1, ANKRD30BL, ADAM12, ANKRD44, RAB11FIP4, NSUN7, NPBWR1, HOOK1, SMPDL3B, FOXC2, MAPT, CDH23, RGS10, LMCD1, FER1L5, ARSF, FGFR3, RD3, AXL, ATP8A1, EFHD1, OSBPL3, SST, SFRP1, GNAO1, MYADM, TTC9B, RGS16, FAR2, ST6GALNAC2, CSDC2, GLDC, DUSP7, SHISA9, DMBX1, LTB, DRGX, LYPD6, GFRA3, RUNDC3A, GRIA4, ADAM11, NALF1, AGTR2, SELENOP, RERG, PGAM2, DEMA1, EGFL8, TGFBR2, WNT1, RASSF4, ZNF492, NEUROD2, GPD1L, EDN3, SIX2, FUCA1, AHR, P2RY2, TMEM271, AMER3, STK10, CFAP100, IFIT1, MTLN, SLC49A3, NEBL, ELAVL4, TLX1, NIPA1, SYNPR, ITGA2, CACNG2, ASPHD1, KCNE3, ACTC1, NNAT, DSP, SKOR2, FBXO2, PDGFRA, RNF157, GADD45B, RNF182, ATP2B3, PGF, PRKCG, ANKH, SCX, CACHD1, NEFM, FZD6, THSD7A, CDS1, NUAK2, GNAT3, MCAM, IQANK1, IGLON5, C2CD4C, NID1, STOML3, S100B, PACSIN3, FLI1, SORCS3, MFNG, GPR4, CEP112, PMP22, LOC728392, CABP2, RIPOR2, PGCKA1, CNRIP1, PKD1L2, GSTO2, IGSF11, PMP2, PAX7, PRPH, ECRG4, ADGRV1, SYTL4, FCGR2A, ID4, SIRPA, SLC15A3, SCN4B, NGFR, DLK2, TENM3, CYGB, PARD6B, TMC6, BRINP2, COL4A6, CCDC80, BST2, DPF1, LMOD1, MARCHF11, GJB1, STAT5A, ALCAM, TAGLN, KIAA1549L, RBM47, PCDH12, SPOCK3, COL9A3, POU4F2, GPX3, OLIG2, KBTBD11, MAPRE2, LAMA5, DPF3, ZIC2, P2RY12, CRYBG2, RHOJ, N4BP3, CDON, SOX8, NHSL3, VWA5B1, BOC, METTL27, AK4, CLCNKA, PCSK6, TBX4, HTR1D, TMT1B, CSPG4, TKTL1, SMIM41, C8orf34, KLHDC8B, UTP14C, GALNT14, GPC3, NTRK1, CYP26C1, DDR1, MAB21L2, SCUBE3, SVOP, OPRK1, ERICH2, BARX1, MINAR1, KANK2, NGF, GPR17, AMH, HIF3A, SLC13A4, GASK1B, NOXA1, PAX3, MYL9, ALX3, SLC1A1, LRRC9, STMN2, METTL24, WWC2, AHNAK, RAMP2, CPLX1, ASS1, MAOA, TMEM215, LGALS3BP, INA, CNTNAP5, SPINT2, PI15, GUCY1B1, VEGFC, GRK5

Column: 13229_2024_625_MOESM2_ESM.xlsx-ST13-Unnamed_9
Genes (29): P3H2, ADGRV1, GPC4, RASSF4, KLRC4, NKAIN1, SIX2, PI15, EFHD1, TMEM229A, EPPK1, SNX22, AHNAK, AFAP1L1, IGFBPL1, DACT2, LCP1, IGLON5, CNTNAP2, PAPPA2, ARSI, STXBP2, ID2, PGF, SLC15A3, POU3F1, ISL2, ABCG2, CA11
